Gene lists read by software from the paper's tables and supplementary files (Rummagene). Names were converted to human gene symbols, whatever the organism studied; row order is not kept.

Genes (8): FLT3, CD33, TNFRSF8, PTPRC, IL3RA, CTLA4, CXCR4, AURKA
Column: CMJ-130-211.nxml--Target_major
Caption: current novel molecular therapeutic agents. We also highlighted ongoing clinical trials for pediatric AML [**Table 1**]  Molecular therapeutic agents for AML in ongoing clinical trialsCD33CD45EphA3CTLA-4CD30CXCR4FLT3AURKAmTORMethyltransferaseHistone acetylaseCD123

Paper: PMC5282679
